Source: Rummagene, which extracts columns of genes from supplementary tables. Genes are given as human symbols even where the study used another organism, and not in the table's order.

Genes (10): CABIN1 PARP1 TCF20 LRR1 SMARCA5 ORC1 HIRA CHTF18 PHF14 KPNA7
Column: gkaf530_supplemental_file.pdf-7-Pol_e_1

Paper: PMC12242765
